Gene lists read by software from the paper's tables and supplementary files (Rummagene). Names were converted to human gene symbols, whatever the organism studied; row order is not kept.

Genes (5): HERC2 IRF4 MC1R SLC45A2 TYR
Column: BJD-183-495-s001.docx-0-Gene
Caption: with both BCC and cSCC occurrence from the most recent genome‐wide association studies (Tables **S1**)  Appendix S1 Genetic risk score (GRS) computation method. Table S1 Summary of single‐nucleotide polymorphisms (SNPs) that have been associated with both basal cell carcinoma (BCC) and cutaneous squamous cell carcinoma (cSCC). Table presents the effect allele and the other allele for cSCC. Table S2 Characteristics of the SNPs used for the genetic risk score (GRS) within the RS. Table S3 Associations [hazard ratios (HRs) with confidence intervals (CIs)] between candidate predictor variables and development of a first KC (n = 48) in patients without any missing values (n = 335)  Click here for additional data file

Paper: PMC7496285
